Source: Rummagene, which extracts columns of genes from supplementary tables. Genes are given as human symbols even where the study used another organism, and not in the table's order.

Genes (10): AMFR, CYLD, MDM2, STUB1, SYVN1, TNFAIP3, TRIM21, TRIM63, UCHL1, USP4
Column: fcvm-07-585309.nxml--Unnamed_1
Caption: established that E3 ligases play a significant role in the pathogenesis of heart diseases (**Table 1**)  The role of the ubiquitylation pathway in cardiovascular diseaseMURF1MURF2MURF3Atrogin1/MAFboxTTRIM72 (MG53)TRIM21MDM2c-CB1CHIPParkinHRD1GP78UCHL1CYLDA20USP4

Paper: PMC7593653
